Paper: PMC8748772 (part 1 of 6)
Gene lists read by software from the paper's tables and supplementary files (Rummagene). Names were converted to human gene symbols, whatever the organism studied; row order is not kept.

Column: 41467_2021_27778_MOESM6_ESM.xlsx-SciProChip_PC9_1_cell_batch1-Unnamed_3
Caption: single cells acquired from two batches of cell cultures using two chips (Supplementary Data **3**)  Supplementary Data 3
Genes (1392): POP1, KRT3, HNRNPA2B1, TRIM25, CDC42, DPY30, EIF5B, TBL1XR1, AKR1C3, PDXDC1, YWHAG, PSMD6, TOMM70, RPS13, PSMD12, ATP5F1C, GSTK1, PPA2, VPS26A, BID, CCT4, DSC1, CLTB, CLTA, SEC24C, GRPEL1, RPL17, HADH, DARS1, DYNC1LI2, ALDOA, KRT9, ALDH1A3, RAB7A, SUCLG2, RPL24, PAICS, TFAM, SNRPD3, THRAP3, HNRNPH3, IGF2BP2, ANPEP, EIF2S3, EIF4B, DPM1, PRRC2B, NSDHL, CDK1, RAC1, YWHAQ, PCBP2, PAFAH1B3, LAMP2, SRSF10, TUBB4B, SFXN1, MT-CO2, SERPINB5, KPNA6, ALDOC, H1-5, LTA4H, RPS20, ASPH, ANXA4, GLS, MAPK3, RPL7A, ELAVL1, JUP, FASN, TALDO1, EIF3J, DNAJA1, CCAR2, AHNAK2, PKM, MAP1B, DDAH1, SH3BP4, BLVRB, PSMD5, HNRNPR, ACBD3, TP53, TSN, FABP5, PML, PSMC1, NQO1, PTBP1, CAPN2, DTD1, NDUFV2, GRSF1, COPZ1, CCT8, CAPNS1, FAM107B, PCNA, PODXL, NANS, KRT8, NUP205, HTATSF1, PSMA3, DENR, POR, LRRC59, SERPINA7, EIF3D, GSTM3, FSCN1, SQSTM1, KPLCE, HACD3, FAF2, DDX47, RFC4, HDAC1, SNRPD2, TXN, ATXN10, TPM3, PGK1, TPT1, ARPC1B, RPL11, ERO1A, SLC16A1, MKI67, HMGB1, RAD23B, NUP93, NCCRP1, EIF2S2, KPNA2, RPSA, H2AC21, RPL36, CNDP2, RPS21, PTPRD, CLUH, DNM2, PPIB, LRGUK, HDGF, PSMD7, PAFAH1B2, EVPL, USP10, CSE1L, CARM1, RPS28, PPFIA1, CNN2, HMGN1, CAPZA1, LRPPRC, IDH3A, ITGB4, CAPZB, PPID, ABCE1, RPL29, BLTP3A, LSM14A, CISD1, MLEC, PFDN2, DNAJB11, PFN1, RPL27A, TUFM, PRKAR2A, PSMA7, ELOB, PDIA6, TRIP13, HNRNPDL, RPS6, SDHA, DIRAS2, CS, RPLP2, P4HB, ZYX, PSAT1, PLAA, KRT6B, KRT17, SF3A3, TUBB2A, RPS23, SARNP, DNAJC9, RBM39, NEDD8, NHERF1, TMEM109, APMAP, CHP1, S100A11, BZW2, PTPN1, C11orf98, MTHFD2, CAND1, BZW1, EIF2A, RPL18, NAP1L1, PSMC2, ITGB1, DDX39A, SRSF7, JPT1, CAV1, DDX46, PDIA3, ADK, NCKAP1, GTF2I, ARHGDIA, NHERF2, MACF1, TMX1, DYNC1H1, PSMA4, PPM1G, CDV3, PEBP1, LUC7L2, SNW1, UNC45A, HNRNPK, ARPC5L, TPX2, EIF4G1, LRRFIP1, GAPDH, FEN1, HNRNPA3, RPS15, RPLP0, PPA1, PRKCSH, PTPRC, ECM1, FKBP4, CPPED1, EEF1B2, ARFIP1, RPL8, PPP1R7, MSN, ALDH7A1, RPS2, PPCS, PLIN3, RAB1B, ABCB11, PARK7, UCK2, VCL, AKR1B1, APRT, NASP, SMARCA4, KYNU, RRBP1, TPM4, PSMC6, GNL1, S100A4, CBR1, PSMD4, AKR1C1, PAK2, PRKRA, EFTUD2, COPB1, CHMP4B, CAPG, PSMA1, PAWR, XPO1, LSM6, SSRP1, DCTN2, LCN2, CDK2, RPS24, CPOX, HMGN2, ACP1, SRRM2, RHEB, PAIP1, KARS1, EPPK1, ARPC3, NPLOC4, HARS1, SEC11A, HMGB3, SUB1, NACA, SNRPA, ACAA2, PGRMC1, DDX5, ANXA11, KIF5B, EIF3F, AKR1B10, ATP1B1, IMMT, TJP2, TRA2A, CALM1, COA6, HCFC1, FRG1, LASP1, SLC25A13, NUDT21, PYGB, KRT10, SEH1L, ILF2, USP7, GSR, CSTB, PAFAH1B1, ESYT1, CARHSP1, GLOD4, NOP56, CHLSN, NDUFS1, PSMD8, ALDH2, ITGA3, DUSP12, MYL6, DDX6, TACSTD2, PSMB8, TMED10, SLC1A5, NNT, AIFM1, PDHB, RPL27, HSP90AA1, SPCS3, CBX3, NUP153, DNMT1, HSPA8, CLPX, SLC3A2, APEX2, NUDT5, ATP2A2, NUCB1, CCT2, PCMT1, SCP2, CTTN, COPG1, RPS8, SMS, GART, MYOF, ABI1, VAMP8, GFM1, TSLIG3B, CAST, IL18, PSME2, IDH1, PSMD3, NUCKS1, OLA1, SRSF6, ECPAS, DBN1, AP2M1, CD47, MAL2, HNRNPAB, SKP1, YWHAE, USP39, GMPS, MTA2, YWHAB, CNPY2, TRAP1, HGS, LMNB2, CPNE3, CAPN1, PPL, DIS3, RPL19, ANXA1, NOP58, SPR, TTC1, TNFAIP2, SERPINC1, F11R, SF3B2, LSM3, CMPK1, CCT5, PRPF8, PBDC1, AFG3L2, CLNS1A, TUBB6, YARS2, HNRNPM, CHMP2B, CAPRIN1, GLRX3, CYFIP1, KRT2, GNS, PCLO, DCD, NUDC, PIP, SACK1H, RPL14, FLG2, ETHE1, TUBB, SET, TXNDC17, UMPS, AK1, PTGES3, RPL35, CYB5A, ADH5, RPS3, UBE2N, SERPINH1, WASF2, EDF1, CD44, TM9SF2, S100A14, BCAP31, CHCHD3, PDCD6IP, EIF3L, TXN2, UQCRC2, ANP32B, LRBA, LARP1, UBA1, UFL1, RPS5, DGKE, DNAJA3, SBDS, SOD1, PSMD10, PRPF6, TWF2, HMGA1, IPO7, TXNRD1, ARF4, EIF4A1, PGD, S100A6, ARPC2, LARS1, RPL28, UGGT1, TMEM126A, SPATS2L, RTN4, RBM14, OTUB1, PRDX5, DRG1, EIF6, TOP2A, FLNC, CYB5R3, CSRP1, ETF1, SRP14, VARS1, TLN1, MYO1C, EMG1, MAFK, ACAT2, PPP1CB, ANKS3, MYG1, PPP2R1A, PSMD11, UBR4, PDIA4, KHSRP, PARP1, EIF2B5, LGALS3, GPI, RBM12, TSPYL2, AIP, GTF2F2, DDB1, ANXA3, ATP5F1A, TMEM167A, LAMP1, LDHA, PCBP1, RCC1, SRP68, PABPN1, CD9, TMED9, RCN1, MAT2A, DDX1, NHP2, CBX5, PSMB7, NAP1L4, HMOX2, ATP5F1B, KRT5, TPM1, STAU1, RANGAP1, BOLA2, ATP5PO, FLNB, GAR1, COPE, KLK6, SYPL1, LSM2, EWSR1, PPIA, PQBP1, MRPS23, PRMT1, MCM2, ERP44, EIF3A, HYOU1, RPL6, TK1, HNRNPF, STOML2, CHD1, SAR1A, PLXNB3, IARS1, HSPA4, PLEC, NPM1, ATAD3B, RPL18A, RAB2A, CPSF6, TGM2, PGAM5, BCAT1, ECI1, EMC10, RPL23A, NUCLEOLIN, IDH2, FUBP1, CCT3, CPSF7, AHCY, BUB3, NONO, FKBP2, NDUFA13, RAB5C, TMEM33, DDX21, RRP1, S100A13, SEC16A, YBX3, RPS9, EIF5, ATXN2L, KPNA4, EXOSC2, VWA1, DPYSL5, HK1, COX6C, NUMA1, UFD1, SRP72, ITGA2, CHMP2A, RANBP1, IPO5, UBXN1, BMS1, ATP5PF, DDX17, STRBP, VAPA, VTA1, PSMD2, SMC2, MCAM, RPL5, OAT, API5, SRSF1, HEBP1, S100A9, RBBP7, TMPO, CLIC1, DERA, SLC25A24, TSC22D1, DCTPP1, DHCR24, RPS11, HADHB, NECTIN2, DIAPH1, XRCC6, CTNNB1, PYCARD, TPD52, CANX, UBE2S, ECH1, FAT3, RALB, ABCF3, ARPP19, STIP1, SNRPD1, TRMT10C, DNPEP, BCLAF1, MRPS22, MYO1E, BIN1, PDLIM7, SOD2, NKX2-6, PFDN1, MVP, ABCF2, DDX18, SRSF9, PPP4R1, CYRIB, MGST1, HAT1, AARS1, RPS18, TAGLN2, SSC5D, TECR, BAG2, ATOX1, ENO1, TCERG1, PSMC3, EIF4H, VIM, PCBD1, CLIC4, HADHA, AZGP1, RPS14, SH3KBP1, DSP, UBE2I, TPD52L2, SNX3, ARPC4, SSBP1, PPP4C, MAP2K3, MATR3, ARFGAP2, FLNA, ARCN1, SF3B3, SSR1, TM9SF4, RPS27L, DDX23, HNRNPH1, PGRMC2, CHMP4A, SNRPA1, DHX15, IMP3, RNF213, PTMS, RPL4, NAMPT, COX5A, ACTR3, POLR2B, PNPT1, KRT1, APEX1, ETFA, GSS, IGF2BP1, DHX9, ABHD10, EPS8, PRKDC, RPL34, ABCF1, RPL30, CCT7, CMAS, VASP, TBCA, HSPA5, LMNB1, CACYBP, ADAR, EPRS1, HMGB2, ACOT7, UCHL5, ATP6V1A, IMPDH1, UBQLN1, ACTN4, SF3B1, CHD4, SLC25A5, NCAPD2, LYPLA1, PGLS, CLU, RPL38, HNRNPA1, RBM8A, PSMB6, CALD1, TIMM13, CAD, ETFB, KRT13, FAH, RPS16, PSMA6, GLRX, PABPC1, DAD1, PSMB2, ANXA7, KRT74, DNAH8, LMAN2, SNRNP70, UBL4A, PPP1CA, KRT16, HSPD1, LIMA1, MYADM, SEC61A1, ZMPSTE24, XRCC5, SND1, EIF3G, PMPCB, HNRNPD, MBOAT7, RDX, CMBL, NDUFS3, OTUD6B, PDAP1, PSMB4, AHNAK, FARSA, HSPB1, PRDX3, PABPC4, AIMP1, AKR1C2, CRABP2, CSTA, ACO2, UBAP2L, RAB11B, CNOT1, RARS1, PRPF19, COLGALT1, ACLY, RSL1D1, NOP2, KRT14, AK2, DERL1, MDH2, PPIF, TFG, CD2AP, ECHS1, NCBP2, PTMA, DSG1, SH3BGRL, DLD, CYCS, G6PD, LMAN1, NSFL1C, KTN1, AP1B1, DBNL, AGPS, MVD, MCM4, PKP2, PDLIM5, MRPL19, EIF4A2, MCFD2, SNRPE, BAG3, MRTO4, STK26, KRT80, NPEPPS, DTYMK, HPGD, VAT1, DYNC1I2, RPL3, NELFB, FDPS, ENSA, TXNDC5, RPL35A, PSME3, DNAJB6, HSPA9, UQCRFS1, ATP5F1D, ST13, GDA, UCHL1, CALB2, CKAP4, G3BP1, DNAAF5, COPB2, MTHFD1, PSMC5, LDHB, COPA, LAP3, SAFB, PTGR1, EHD1, PFN2, WDR1, RPL9, NDRG3, APOD, MCM3, KRT77, PSMA5, PDHA1, VDAC2, SEC22B, ALDH9A1, ANXA5, KHDRBS1, NSUN2, HSP90AB1, DDX39B, SRI, NENF, CTNND1, PNN, MSH6, PDCD6, HPRT1, CCDC124, H2BC26, RPS4X, OXSR1, SON, NACC1, HDLBP, RPL10, UBA2, HPCAL1, RPGRIP1, ALCAM, TIMM50, RTRAF, MIF, PBK, U2AF2, RPL21, GSN, MRPL12, TST, REEP5, RAD50, TRA2B, TPR, DYNC1LI1, PLOD1, FAM194C, CUL3, GCLM, EIF2AK2, RTCB, ANP32E, DEK, GOLGA6L2, SPTAN1, MCM5, PA2G4, MAGED2, EIF2S1, UFM1, FUS, ILKAP, XRN2, LUC7L3, FTO, GNPDA1, C1QBP, LGALS1, COX4I1, BSG, FAU, SOX15, STMN1, PSMB1, KRT18, PALLD, EEF1A2, RACK1, CRIP1, EIF3E, SRSF2, SLK, RPL7, TXNDC12, PFKP, IMPDH2, RPN1, IRF2BP2, MYH14, NARS1, RAI14, SH3BGRL3, SUGT1, RNPEP, BCL7A, DIABLO, PSMA2, KRT7, GSTZ1, DLST, UPF1, LPP, CCDC6, RPN2, USO1, CAMSAP3, SERPINB6, PFDN6, NAT10, PHF5A, CORO1B, ACTA2, TOMM34, HSPBP1, LRRC47, PITPNB, AKR1A1, SRXN1, RAC2, NDUFB10, CHTF8, SRPK1, SLC2A1, PPP3CA, GANAB, ARG1, CORO1C, RAB25, RPL31, TES, USP14, S100A16, ILF3, SUCLG1, PIR, HINT1, DPYSL2, AHCYL1, REXO2, CASP14, UBXN7, TOP1, RPL13, PDCD5, VPS35, WBP11, H1-0, NIBAN2, MANF, SF1, ADPRS, TGM3, RPS15A, RAB14, CTSD, SRSF3, RTN3, NEK9, AHSA1, GLO1, PFDN4, CKS1B, ESD, FKBP1A, CTPS1, ARHGAP1, RPL32, ACSL3, TUBA4A, PRPF40A, HNRNPL, RPL22, CYC1, SFN, POLR2E, MCTS1, AAAS, GFPT1, MTCH2, HBA1, EIF3B, EBNA1BP2, DPP3, DSTN, POTEF, SNU13, PACSIN2, CAT, RPS7, SYNCRIP, MSH2, WDR77, UBA3, PLOD3, H1-10, RPS17, OPA1, ACTR2, MYO1B, RPL12, ITGA6, RBBP4, EZR, SLC25A3, PPP1R14B, GSTO1, CD58, S100A2, EIF5A, SNRPB2, EIF3K, BAG6, EPHX1, DNAJA2, HTATIP2, IARS2, MYH9, NDUFB4, IGF2BP3, TARS1, PTGES, ME1, RECQL, SLC25A10, NUTF2, GPRC5A, UGDH, ALB, ARPC5, RAB10, LGALS3BP, EEF1G, MCM7, MESD, EHD4, RUVBL2, DDX42, MDH1, TMCO1, PCNP, DNASE2, RPL23, TPI1, FBL, HSPE1, KRT19, PDLIM1, RPA1, DSG2, PRDX2, PSMD13, MTREX, ERP29, BANF1, RUVBL1, KDM1A, PFDN5, CALR, TWF1, GALNT2, SUPT16H, PDCD10, DECR1, PHB2, MISP, PRDX6, RAB18, OCIAD2, NLRP2, SQOR, PSMD9, CTSZ, EEF2, F3, SSR4, RRM1, SLIRP, CKAP5, KRT6A, NCAPH, MAPK1, EIF3I, SERPINB8, MCM6, VCP, ATP1A1, FARSB, ZNF207, RAN, MYO6, DHCR7, GDI2, TPD52L1, S100P, LSM12, GIPC1, POLE3, KRT78, CAP1, ACOT13, PRDX1, TTLL12, ADSS2, STUB1, MAP4, SPTBN1, VDAC1, S100A10, BCAS2, MAT2B, EMD, ALDH3A2, TMED5, PHB1, FUBP3, RPL15, SORD, MAP2K2, ANP32A, TBR1, PLS3, LMNA, PSMC4, UGP2, SYNJ2BP, PSME1, HSD17B10, TRIM28, CALU, AKT1S1, PRAME, CAVIN1, PSMB5, DUT, ALDH3A1, SGTA, PPP1R13L, POTEE, UBE2K, USP5, PRMT5, COTL1, TFRC, TMEM205, VN1R5, GNL3, CDC37, H4C1, G3BP2, SEC31A, PTPA, QPRT, IRGQ, HNRNPC, RNH1, FH, NUP62, SHMT2, RBMX, YARS1, GSTP1, MAPRE1, DNAJB1, GOT2, KCNA4, SH3BP1, SRM, NCBP1, COX5B, OGDH, LSM4, CCT6A, HSP90B1, RELA, NME1, IQGAP1, COASY, SFPQ, NAA15, EIF4EBP1, CSNK2A1, PHGDH, CUL4B, FAM120A, NIT2, SYAP1, PGM1, RFC2, RPL10A, ZNF185, TNPO1, RPS12, YWHAZ, GCN1, ALYREF, RPS19, SF3B4, WDR36, ASAH1, CLTC, HM13, VDAC3, HSPH1, EFHD2, SF3A1, PSMD14, PDLIM4, ATP5ME, STT3B, GTPBP4, TCP1, ARMC6, HNRNPU, KPNB1, PMM2, TCEA1, SNRNP200, ANXA2, NAPA, STT3A, PACSIN3, HUWE1, RPS10, RPL13A, DNM1L, ARHGDIB, UQCRB, LBR, CSDE1, NUDCD2, FXR1, NAA50, PRSS3, TJP1, FZR1, TKT, EIF4G2, SERBP1, UCHL3, ZC3H15, PKP1, CFL1, CDK5, HSD17B12, CLINT1, SERPINB1, SUMO1, NCEH1, MAP2K1, ATP5PB, TMOD3, STRAP, ACTN1, ACADVL, FLII, MYBBP1A, ZC3HAV1, UBE2V1, ATIC, SMC4, RPS3A, PSMD1, DDOST, CARS1, MCU, DBI, LCP1, ATP5PD, EIF4A3, ACSL4, MACROH2A1, PUF60, BTF3, EEF1D, DDX3X, EPS8L2, SAMM50, TCOF1, AP2B1, RALY, SHMT1, SLC25A6, RPS27, BLVRA, HSD17B4, MGST2, RPS25, GSDMD, CNOT12, RAD23A, YWHAH, RCC2, RAB3GAP2, LETM1, DDX27, ARL1, BPNT1

Column: 41467_2021_27778_MOESM6_ESM.xlsx-SciProChip_PC9_1_cell_batch1-Unnamed_22
Caption: single cells acquired from two batches of cell cultures using two chips (Supplementary Data **3**)  Supplementary Data 3
Genes (1550): RPS2, LMAN2, DDX27, ITGA6, CNOT12, CAPRIN1, PUS7, EIF3D, CLINT1, NDUFB4, UBE2K, SLC25A10, MBOAT7, PDLIM4, PAFAH1B1, KDM2A, CAD, UROD, HMGXB3, RIDA, HNRNPDL, DBNL, NASP, TRIR, ACTR2, NIT2, CLUH, RHOT2, DDX5, TMPO, SRSF3, UBQLN1, BANF1, MYH14, RPL3, PKP1, SLIRP, MSN, ATP6V1A, CRABP2, FEN1, BCAS2, SNRNP200, CLPX, PAICS, PIR, GSTO1, CSTF2, KRT18, EEF1G, GSTK1, HEXIM1, MAPK13, GPRASP3, TK1, VDAC3, PPP1CA, CHP1, ALYREF, AP2S1, DERA, YKT6, LSM4, UQCRC2, SUPT5H, EPS8, ENSA, MRPL19, SMC1A, ALDH3A1, SUB1, PSMC5, PPL, HEBP1, PSME1, VAPB, TSPYL2, MAL2, AGPS, LDHB, HSP90AB1, ACP1, CAP1, HMGB3, FLOT1, PDCD5, NUP88, DDB1, SF3B3, YWHAH, DNAJC19, UBE2L3, NCBP2, STIP1, RAB2A, FKBP1A, PRRC2C, DSP, UBA2, PPARD, GLO1, PITPNB, JPT1, GLRX, PARK7, PRMT5, EIF2S2, ST13, MYOF, NCLN, PDHB, LGALS3BP, PQBP1, TFRC, COX5B, PIH1D1, ACBD3, NQO1, TUBB4B, TMX1, MYO1C, TXNDC17, HNRNPD, TMCO1, OGDH, SMARCA5, ADD3, SERPINB1, ATXN10, PFDN4, DCD, FSCN1, GFM1, LLGL1, PDLIM1, CCT5, RDX, CSNK2A1, TBCC, STAU1, CPPED1, PTMS, TPX2, DNMT1, ASS1, CBR1, EIF5, SF3A1, AHCY, UBE2Z, MAPRE1, PAFAH1B2, LUC7L2, PRKDC, BCAT1, VDAC1, KPNA4, RPL23, DNAH8, POTEE, STT3B, CTSD, AK1, PBDC1, LRGUK, HPCAL1, LSM14A, DAD1, TFAM, PAK2, HUWE1, ILKAP, BAG3, MYCBP, PYCARD, API5, AIP, EIF3J, RAB11B, KTN1, ME1, SCP2, PAFAH1B3, RPSA, CBX3, DHX15, TPR, LSM2, PELO, PSMC3, DDB2, TGM2, MOV10, NONO, CSRP1, ANP32E, S100A14, COX5A, PHF5A, SRSF1, SRM, RPL7L1, RPS3, TMEM33, COX6C, H1-10, ADSL, ARCN1, FTO, KRT14, AP3B1, SACK1H, SH3BP1, ABCF1, RPS5, HSD17B10, SLC2A1, HNRNPU, NDRG3, NAA15, CUL4A, SNX1, ETFB, UBE2T, DLST, LGALS3, ACTR3, ATG3, BYSL, RPL18A, DUT, SERBP1, BIN1, SRPK1, SOX15, RUVBL2, MIF, PHGDH, CCDC6, ALCAM, KLC1, ALDH2, TOMM34, PNPT1, SNU13, HK1, GAPVD1, HGS, SRXN1, PSMF1, WDR70, RPL17, HADHA, PLS1, NAT10, GSTP1, ATP5PD, SEC11A, BID, FAH, RPL7, CIAPIN1, PSMD13, RPL24, KRT6A, ANLN, GMPS, CNN3, HMOX2, SNX5, TES, RPL19, HSPA5, NEK9, SNRPD2, PSMB7, DNAJC10, WASF2, UHRF1, CAPN2, RAB18, PPP1R8, TRAPPC3, CACYBP, PRDX2, PSMD11, CAPG, FDPS, TXNRD1, SNX2, UBAP2L, EIF2B2, BOLA2, G6PD, RPL11, SQSTM1, SRP68, STK24, PRDX1, MCM2, CAPZA1, TRIP13, DDX39B, CFL1, MTCH2, KRT10, HAT1, GGA2, ITGB1, RPS15, SERPINH1, RPL28, AKR1C1, PSMA6, ACO2, LSM6, FABP5, CSTA, PLEC, DPYSL2, AKR1B1, ELOB, PSMA2, ADK, SFPQ, APEX1, PLXNB3, CD58, EIF3L, PFKL, ARHGDIB, USP14, CDC26, UBE2N, FLII, CAT, SARNP, PFN2, NCAPG, STUB1, TGM3, ARF4, ILF3, APRT, ENO1, SPTBN1, PFN1, PSME3, TMOD3, COPA, GCN1, PPP1CC, DSC1, GOT2, ARPC3, NPM1, TUBB2A, ECH1, EPPK1, CANX, SQOR, ARHGAP1, STAT1, TTLL12, GART, FARSA, ZC3H15, UGP2, LETM1, ERP44, RBM8A, NKAP, YWHAB, DYNLRB1, SEC14L2, TPM3, DHCR24, FH, TKT, GFPT1, GSTZ1, DIS3, PLS3, RCN1, ABI1, PRDX6, RAB14, GLOD4, SH3KBP1, COPB1, SRRM2, ELOC, CLTC, EIF4G1, NOP2, NARS1, SLC1A5, FAU, CD9, PABPN1, RANBP1, PABPC4, PAWR, HSPA4, SH3BGRL3, COTL1, PDCD10, TBL1XR1, CYC1, STRAP, CUTA, GTPBP1, RPL8, GOLPH3, NCAPH, LAMP2, RAD23A, TOMM70, ARF5, SRSF4, PHB2, CKS1B, MYL6, CTTN, PSMD8, RPL29, KPNA2, TUBB6, RAB10, AKR1A1, HNRNPF, VWA1, CNDP2, HNRNPAB, PSMD9, FKBP4, PHF6, DHCR7, SRSF6, EDC3, GALE, PCBP1, PUS1, CDC42, RASA1, DRG2, RPL31, HYOU1, GSR, FHL2, EEF2, ATP1B1, RPL15, EFHD2, HNRNPH3, RPN2, SERPINB5, WDR44, WBP11, DYNC1LI2, PSMA1, CCT8, DPP3, RPS19, UBE2S, VIM, COXFA4, MSH2, AGK, DDX23, DR1, NDUFS8, BTF3, PSMB8, MLEC, HPRT1, COLGALT1, PLOD3, RPS12, S100A6, PRPF40A, ERAP2, INTS13, VTA1, GNAI2, ERP29, VDAC2, KARS1, GDI2, DNAJC7, SUMO1, MRPS28, NUP210, CLIC1, GIGYF2, UBQLN2, SEC31A, USP10, CDK1, UBXN4, TTC1, ARPC1B, NCAPD2, TACC3, LAMP1, EPHX1, EIF2AK2, RPL6, EMG1, FAN1, EEF1B2, SF1, POLD2, FAM107B, TRAP1, TLN1, TMEM167A, TOR1AIP1, ANPEP, GRPEL1, POLE3, FKBP9, GNS, HNRNPA2B1, DNAJB11, NSF, NSDHL, RPS21, HDAC1, CORO1C, NUDCD3, PSMA3, ATP6V0A1, ETFA, BAZ1B, UCHL3, SMARCA4, FBL, BZW2, BAX, ALDH3A2, GIPC1, RTN3, MRTO4, DBN1, H2AC21, BPNT1, AIFM1, PTPN1, EDF1, SRSF10, UFC1, IMPDH1, HNRNPK, PPID, ABCF2, UMPS, PSMB6, RBMX, DDX3X, CYRIB, TSN, PSMD5, RPS20, PDHA1, CKAP5, AZGP1, ADAR, ECPAS, EIF2B4, HNRNPA3, UBLCP1, COX7A2L, EIF3G, PPIA, PFDN2, PDIA3, ARPC5, MRPL21, TIMM8A, PXN, IQGAP1, S100A2, TNPO1, S100P, TPD52, DNAJC9, RPL7A, NUMA1, SRPK2, MRPS7, RPN1, SF3B2, AP2M1, PRKCI, PSMA7, NOP56, HTATIP2, CCT3, CCDC86, FLNC, IDH3G, PSMC6, CAB39, ITGB4, ARHGDIA, ECI1, TPM1, ACTL6A, NIBAN2, NAMPT, KRT80, ARHGEF2, RFC2, MCM5, RBM39, G3BP1, CDV3, MGST2, POLR2B, HADHB, PPP2R1A, RPL9, RPS4X, MT-CO2, HNRNPR, CHMP2A, HADH, UCHL5, RAD23B, CAPN1, HSPA9, PMVK, IMPDH2, PTMA, PRPF19, SNRPE, SLC16A1, SH3BGRL, AKR1B10, GLRX3, PDIA6, S100A4, CCT4, HSPH1, ABHD10, ANXA6, PSMC4, ZYX, NPEPPS, MARK2, NUP155, DDX1, KRT5, VARS1, PSMD12, TRA2B, VPS4B, ATP5PF, PSMD4, DAP3, NOP58, PMM2, PGRMC1, ATXN2L, SLK, PAIP1, SSR4, NAPA, TSLIG3B, SAFB, SEC24C, RPS18, TJP2, GTPBP4, TRA2A, COA6, ARF6, SSH3, FKBP2, EIF4A3, KRT8, PPP1R14B, RSL1D1, LDHA, SHMT2, KRT7, BUB3, MISP, CDC42BPB, NUDT5, PFKM, IMP3, KDM1A, GTF2F2, TMED5, RUVBL1, C1QBP, ANXA1, WDR82, AK2, CNOT1, DNAJA2, SH3PXD2B, CHMP1B, ASPSCR1, DTD1, PEBP1, RPL22, RRP1, PPP3CA, CYB5A, LRPPRC, CARS1, RPL12, YBX3, MAP4K4, CPOX, EPS8L2, ADPRS, MTA2, PNN, HNRNPUL2, SRP9, RPL38, RPL27A, UQCRFS1, SLC25A5, ALDOA, PRSS3, EBNA1BP2, PKM, PDLIM7, U2SURP, CMBL, EHD1, KPNB1, TACSTD2, SLC25A24, ALDH16A1, RBBP4, RPS15A, PPCS, RPL32, RPS10, POR, UBXN1, MATR3, CREBRF, CMPK1, DNAJC8, MTREX, PDAP1, PUF60, RPS27, MANF, LMAN1, NUDCD2, HSPB1, TAGLN2, RPL13, TMED10, LCMT1, MCM7, MRPS17, PFDN5, ZNF207, PSMD14, LRRC59, CNN2, TOM1, HNRNPL, TXN2, SRSF9, GPX1, NDUFA3, RECQL, SNRPD1, TFG, IDH3A, ARPC5L, ITGA2, VAT1, KHSRP, KRT9, AKT1S1, ARFIP1, DDX39A, ADI1, EIF3K, PFDN1, DNPEP, NACA, DSG2, FAM194C, S100A16, PSMB4, RTRAF, TNFAIP2, COX7A2, JUP, DDOST, KIF5B, RPL14, GANAB, QPRT, TCERG1, IGF2BP3, LUC7L3, PTPA, KRT77, SUPT16H, PPA1, H1-0, COPE, PTGES, MKI67, PGM1, HEXA, CLNS1A, NACC1, HTATSF1, NUP62, EIF2S1, SART1, PSMB1, PACSIN3, SSR1, CCT7, HNRNPM, BZW1, PLIN3, YWHAE, EZR, NNT, LRRC47, LTA4H, HNRNPH1, KPNA6, FUS, SEC22B, EIF2A, GOT1, SH3GLB2, CALU, PHB1, PABPC1, PPIB, C3, AP3M1, PRRC2A, YLPM1, UBR4, PGRMC2, RPL34, OLA1, SF3A2, ANXA2, DPY30, PPIL1, MRPS23, TST, SMC3, STOML2, PRKRA, DDX6, LEPR, PGK1, CHMP4A, NCBP1, RHEB, IMMT, DDX21, KRT6B, DERL1, COPG1, SNW1, REXO2, SSBP1, ANXA11, PDXDC1, RPL5, RPL23A, UQCRB, MIX23, CPSF6, SSRP1, DNM2, RAB5C, PTPN12, TSC22D1, RFC4, LIMA1, STARD10, CTNNB1, LASP1, MAP1S, AKR1C2, MCM3, VCP, F11R, EWSR1, SNRPB2, MDH1, LARP4, GET3, AP1B1, RPL27, SMC4, CALD1, ACADVL, REEP5, UBE2I, GNPDA1, PSAT1, PRKAR2A, DNAJA1, HSPD1, ATP5ME, DRG1, MRPL34, VCL, NUP93, UBE3C, VPS26A, OTUB1, ZC3H18, ATAD3B, AARS1, SERPINB6, THOC2, S100A10, CFDP1, SUCLG2, IRF2BP2, GAPDH, ACOT9, DCTPP1, UFM1, NHERF1, TMED9, NLRP2, RPL13A, MDH2, SLC25A12, EIF6, PFDN6, PTPRC, USP7, HSP90AA1, PRMT3, PPP6R3, ALDH18A1, CCT2, GCLM, TP53, SLC25A6, ATP5F1A, TM9SF4, COPB2, SERPINA7, EXOSC2, TECR, DDX47, NUP205, DYNC1LI1, FXR2, XRCC6, SPATS2L, PSMD10, FAM120A, SLC25A3, CD44, CAV1, HACD3, GLS, TCOF1, SSB, IDH1, MYG1, NUDC, IRGQ, RPL35A, PRDX5, TXNDC12, RACK1, RPS16, PPP1R7, ATP6V1G1, MAT2A, ATP5F1D, DBI, CHCHD3, RAB7A, RPL21, EIF4G2, NDUFV2, RBM14, MYO6, TRIM28, ESD, DIAPH1, ERO1A, EIF4A2, RPL4, ADH5, PPP4R1, SNRPD3, MCU, RPL10A, PPM1A, CEBPB, DIABLO, DPM1, TSG101, KYNU, ELAVL1, COPZ1, GSK3A, ANP32A, NAA50, PRPF8, NCKAP1, ABCE1, PBK, NUDT21, CSTB, CSDE1, PGLS, LRPAP1, RPLP0, UBXN7, MVP, ERGIC1, KRT1, TWF1, NHERF2, PTBP1, PSMA4, NENF, YWHAZ, HSD17B4, SND1, IST1, STK26, TARS1, RPS28, RTN4, AP1G1, ACOT7, CHERP, CSE1L, ACACA, CUL4B, XRCC5, UBA1, CASP14, MACROH2A1, ARL1, LBR, SRP14, HARS1, ATP5PB, DDX17, CYB5R3, OSTF1, RALY, SERPINC1, CTBP1, DNAJA3, UBE2V1, PA2G4, EFTUD2, CALR, TPT1, MSH6, UPP1, RBM12, YWHAG, RTCB, MBL2, CNIH4, ARPC2, OAT, NRDC, SFN, CTNND1, PTGR1, GSN, RPS24, MCFD2, PDS5A, DENR, RPS6KA3, CPNE3, UQCRC1, CCDC124, ASPH, LCN2, CPSF7, POLR2L, ATOX1, EIF2S3, LRRFIP2, ANXA3, TPD52L2, UFD1, RALB, RELA, PSMD6, NEDD8, FARSB, RPS3A, TIMM50, CALM1, PSMD2, EHD4, CS, RABGAP1, ARMC6, GDA, NAP1L1, CAPNS1, AHSA1, RNH1, ZNF185, LCP1, CD2AP, DHX9, ZMPSTE24, MVD, NCCRP1, EPB41L2, SRP72, ABCF3, DTYMK, LIMCH1, LPCAT2, RPLP2, CYCS, DNAJB1, RPS13, UPF1, RPS6, HK2, DSTN, BLVRA, IARS1, DCTN2, S100A11, MYO1E, ANXA4, CAST, HMGB1, PSMC1, ATP5MG, CDC37, OCIAD2, ZC3HAV1, COA4, HSPA8, POLDIP3, LMNB1, PSMD3, CMAS, USO1, TUBG1, CIP2A, POP1, TBCA, LRBA, PKN1, SKP1, ACTN1, TJP1, ATP5F1B, ACOT13, APEH, FAF2, ALDH7A1, PSMB2, ATIC, SMS, PLAA, FLNB, SBDS, RUFY1, DNAAF5, RPS9, ACLY, S100A13, SF3A3, CAND1, FUBP3, LSM12, TM9SF2, SEC13, FUBP1, HSPE1, PCNP, PPM1G, ABCB11, PPP1CB, RPS8, NPLOC4, SRI, SRSF7, MYADM, MAP2K1, RARS1, OSBPL9, SNX12, MCTS1, ATP5F1C, CHD4, SNRPA1, EIF3F, PDCD6, PKN2, EIF3E, GPRC5A, PKP3, RPS7, PSMA5, CUL3, CKS2, ILF2, PTGES3, DEK, PDLIM5, NSUN2, EIF5A, MYBBP1A, RPS25, MRPS22, PSME2, EIF4A1, BCAP31, RAC1, STT3A, TALDO1, NCEH1, TOMM40, IDH2, P4HB, LRRFIP1, TCEA1, PPFIA1, EIF5B, SYNJ2BP, EIF3B, EEF1D, SPTAN1, RRBP1, SNRPA, EEF1A2, CTNNBL1, TPI1, YWHAQ, TLN2, DYNC1I2, VPS4A, NUCLEOLIN, FXR1, LAP3, TCP1, ARFGAP2, S100A9, RPL36, MCAM, EPRS1, ANXA7, DNM1L, TBR1, MTHFD1L, KRT16, NT5E, ISCA2, NKRF, EIF4B, PCBP2, TRIP10, PDCD4, CAPZB, EMD, SF3B1, PRDX3, SLC25A13, LGALS1, RAC2, ARPC4, MCM6, SET, HDGF, DDX42, EIF2B5, PDIA4, HNRNPA1, PSME3IP1, BLVRB, TRIM16, AHNAK, GAR1, DYNC1H1, PGAM5, TRIM25, HSP90B1, DARS1, IPO5, SMC2, HNRNPA0, GSDMD, EMC10, EIF4H, PYGB, CTPS1, SOD2, MTHFD2, VPS29, NSFL1C, VPS35, PPME1, KRT17, ADSS2, RANGAP1, SOD1, UNC45A, YARS2, BSG, XRN2, AFG3L2, DLD, CARHSP1, HNRNPC, EIF3I, CLIC4, CLIP1, MYO1B, GNL3, HSD17B12, PGAM1, CARM1, LAMTOR1, UCHL1, MACF1, SUGT1, HMGB2, GPI, ALDOC, FLG2, CCT6A, H4C1, TUFM, MAGED2, ACO1, PARP1, RPL30, ETHE1, PLAAT5, C1orf122, ATP5PO, SSC5D, CREB1, TMEM43, ACSL3, MAPK1, ETF1, KRT78, STMN1, SNRNP70, PYGL, GSTM3, HMGA1, CAMK2G, ECHS1, KRT13, CCAR1, NAXE, TSR1, LARP1, KRT19, RPS14, TMEM109, PACSIN2, RPS23, TIMM13, DIRAS2, POLD1, MAP2K2, RCC2, TWF2, UQCR10, CDCP1, HDGFL2, IARS2, FASN, CHLSN, CORO1B, RPL18, COASY, SF3B4, ACTN4, HINT1, SYNCRIP, NFKB2, DDX18, PSMD1, TPM2, MGST1, ANP32B, AMPD2, PRPF4, RBM25, UGDH, AIMP1, RAB1B, LARS1, GTF2I, PFKP, CKAP4, MTHFD1, DDX46, ACIN1, CBX5, ITGA3, CHMP4B, AP3D1, MAP2K3, BAG2, YARS1, PLOD1, APMAP, PSMC2, DBR1, PIP, NME1, MYH9, AHNAK2, CHCHD4, PEA15, TOP1, CCAR2, PREP, DDAH1, ALB, RPL10, RTF1, WDR1, TUBB, RPL35, PML, RNPEP, OTUD6B, SDHA, SLC3A2, PGD, CHORDC1, NUCB1, ATP2A2, SH3BP4, GLUL, RAB1A, PCNA, CRIP1, PRMT1, TXN, SYAP1, FMR1, AAAS, PRKCSH, PSMB5, CD47, SFXN1, MAP1B, TUBA4A, CALB2, RRM1, KRT2, PMPCB, CDKN2A, SPR, KRR1, UBA3, NAPG, FAT3, ARHGEF1, MCM4, PDCD6IP, XPO1, PRAME, SEC16A, LMNB2, POLR2H, BAG6, IPO7, U2AF2, DSG1, PRPSAP1, COX4I1, ALDH1A3, RAD21, MAT2B, LSM3, SGTA, F3, OXSR1, HM13, RCC1, USP5, RBBP7, SPCS3, EIF3A, BLMH, ATP1A1, HSPA14, VAMP8, RAN, MAP4, NDUFS3, CDC5L, CDK7, ELAC2, KHDRBS1, CAVIN1, FLNA, PALLD, PKP2, MRPL12, EEFSEC, TKFC, ANXA5, IL18, RPS27L, THRAP3, HDLBP, ARL6IP4, RPGRIP1, CRKL, H1-5, GSS, SRRT, CISD1, ESYT1, TPBG, RPS11, TPM4, SYPL1, COPS2, CC2D1A, LMNA

Column: 41467_2021_27778_MOESM6_ESM.xlsx-SciProChip_PC9_1_cell_batch1-Unnamed_41
Caption: single cells acquired from two batches of cell cultures using two chips (Supplementary Data **3**)  Supplementary Data 3
Genes (770): SH3BGRL3, DRG1, ALDH3A2, CST6, PDCD10, RPS27L, CCT8, RAD23A, FH, CPSF6, RPS7, LMNB1, ANXA5, KPNB1, NME1, DDX3X, KRT10, EPRS1, CDKN2A, CAP1, HSPA8, LRRFIP1, GSTO1, PFDN1, RPS12, HNRNPAB, RPLP0, HSP90AA1, LRBA, RPL18, PDLIM7, PABPC4, PSMD4, VDAC2, DIAPH1, CAST, RAD23B, PAFAH1B1, ELAVL1, ATP5F1A, HSPB1, RPS15, PSMD3, RPL7A, XRCC5, NAMPT, FSCN1, DRC2, RUVBL1, LGALS3, RPL23, SMC2, RTN4, NSFL1C, SRSF6, PLS3, PARP1, NCEH1, UBXN1, NUDT21, KRT72, RPS23, ATXN10, SNRPD1, TPD52L2, CAPN2, JPT1, RPS11, DAD1, DDX39A, RPS28, SFN, DYNC1I2, RPS6, ALDH3A1, S100A4, LGALS1, CALU, UBE2K, COA6, CCT3, HSPE1, MCM5, ANXA3, SPR, MYO1C, NPLOC4, KRT6A, RPL21, RPS3A, PHGDH, TWF2, H4C1, RAN, ITGA6, CAPZB, APRT, FLII, SERPINB1, ARPC4, MYH9, DDOST, VCP, DLD, TCOF1, PRDX2, HSP90B1, FUBP1, OAT, MCM3, RPS16, IQGAP1, PSMB5, CSNK2A1, RRM1, SRSF3, RPL3, DDX6, ARHGAP1, DDX5, RPL38, RPL30, CD274, CAPG, NAA50, CHLSN, S100P, ILF2, PSMA4, RAB7A, RBMX, CS, RSL1D1, PCBP1, SLC3A2, TUBB4B, EHD1, RPL6, PSME3, CAND1, RPL32, MCM2, NONO, PEA15, EIF4H, SNRPD2, VDAC1, MSH6, ALB, EEF1B2, SEC22B, ETFA, RANBP1, GSTK1, CCT6A, PSMD1, MDH2, PDCD5, COTL1, FAM107B, H1-5, BOLA2, RPL11, PSMB6, ANXA2, SHMT2, CFL1, DDX42, TAGLN2, PSMD11, MDH1, POTEF, FLNC, PSMA5, PLIN3, SRP14, RPS20, HEBP1, MIF, LUC7L2, TUBA4A, PSMD12, SF1, YWHAZ, SF3B2, PTMA, LRPPRC, RAB14, RPS4X, MT-CO2, CD44, KRT19, SERPINB6, XRCC6, RPS15A, PDLIM5, GDI2, TPI1, PRKDC, KRT2, TXN, HDLBP, RPS3, SPTBN1, MACROH2A1, RPS19, DNAJB1, EIF4A3, ACTN1, UGP2, RCC2, CORO1C, CANX, SNU13, TP53, RPS9, DTYMK, ZNF207, BSG, CORO1B, CAPZA1, DSP, CAVIN1, API5, SMC4, DLST, DCD, CLIC4, BLVRB, PALLD, EIF2A, PRDX5, SERBP1, CKAP4, ARPC3, URB1, DEK, TRIM25, FAU, EIF3J, PABPN1, SFXN1, ATP1B1, C1QBP, PA2G4, PSMD13, USP14, EIF3E, NPM1, TIMM8A, PPME1, SNRNP200, FLNB, BUB3, FKBP4, COPZ1, SERPINC1, FARSB, UBA3, PAICS, PIP, CHMP4B, TBCA, NQO1, KRT14, PSMB1, EIF4A1, HSD17B12, MYBBP1A, RPL27, PEBP1, RPSA, S100A13, NMT1, EIF5, ARCN1, EIF3B, APMAP, PAK2, TMED10, YWHAH, NSUN2, OLA1, PHB2, U2AF2, PPIA, HNRNPA0, AARS1, HNRNPF, HAT1, CCT4, FBL, SF3A3, ABCF1, FASN, SLC25A6, PDLIM1, HPGD, KRT18, HMGB2, DBN1, RPS14, LMNA, RRP1, EIF5A, PKN2, RALY, FZR1, HNRNPC, PTBP1, IPO5, MYH14, CKS1B, SNRPA, DDX47, UBAP2L, AKR1B1, MGST2, EIF6, RPS10, RPS5, SRPK1, CCDC6, RBM8A, RPS18, ARF4, RPS27, ABCA12, VARS1, RPL8, PPM1G, GSTP1, MATR3, DSG1, DNM1L, PGD, CNDP2, SLC2A1, ENO1, PCBP2, HSPA4, KRT77, PGK1, TMPO, EIF2AK2, PTGES, KARS1, SRSF9, MCFD2, PRSS3, ANXA1, SRI, TUBB, BANF1, LDHB, RCN1, HNRNPU, S100A10, MBOAT7, QPRT, TM9SF2, PHF5A, LASP1, ELOB, FLNA, EEF1A2, SSC5D, PRMT5, HNRNPH3, SRXN1, DNAJC9, CAV1, PRKCSH, LARS1, FUS, KRT7, EMG1, ATP5PF, HNRNPDL, SUB1, UMPS, PSMC2, EHD4, TGM2, H1-10, TUFM, CCT7, YBX3, MCM7, HNRNPH1, ATP2A2, USP5, ANXA7, EIF4G1, PRRC2A, HSD17B10, SLC25A3, EBNA1BP2, RPL14, KYNU, DYNLRB1, PRDX1, EIF5B, TRIP13, TMEM109, SSRP1, LUC7L3, CDC42, NUDT5, DDX17, C11orf98, HNRNPD, PDIA3, PSMA7, CUL3, RPN2, AKR1B10, SKP1, ACADVL, KRT16, CTPS1, ABCF2, HSP90AB1, PDCD6IP, PDIA6, SH3PXD2B, TXNRD1, G3BP1, DBI, RPL13, ATP1A1, PDIA4, RPL35, LRRC47, PSMA1, DDX21, VCL, CCT2, RUVBL2, ENSA, PDAP1, MAPRE1, MRTO4, HNRNPM, YWHAE, PRPF19, ANXA11, TUBB6, ETF1, SFPQ, PFN1, NLRP2, DCTPP1, TTLL12, PSMC6, STIP1, VIM, SNRPE, AHSA1, RPL10, SF3A1, TFRC, RPL24, UBA1, TOP1, PSMA6, SNRPA1, RPL22, ATIC, SLC25A5, CALM1, KHSRP, AHNAK, ARPC5L, DHX9, PABPC1, HSPH1, SYNCRIP, RPS21, EEF2, RPL28, NOP56, MAP2K1, CDK1, BZW1, RPL7, CAPNS1, GOT2, MAP1B, UBE2N, NARS1, CBX3, YWHAB, GCN1, EIF3D, ATP5F1D, EIF2S1, RPL17, MGST1, EPHX1, FEN1, RAC1, LSM4, MAP4, RAC2, NCAPH, TPD52, HSPA5, EFHD2, RPS8, TWF1, NUCLEOLIN, FLG2, ARPC1B, ANP32E, AK1, SET, LEPR, FXR1, UQCRC2, PLEC, RPN1, CYRIB, KRT9, PCNP, CHCHD3, NACA, DDX46, TCP1, PYGB, HNRNPL, KRT13, PPL, SUPT16H, PDXDC1, DIS3, STAU1, LDHA, P4HB, YWHAQ, NIBAN2, DYNC1H1, CAPRIN1, ACTN4, HPRT1, ACTR2, GMPS, ACLY, TXNDC17, DPY30, EIF3G, PPIB, ACSL3, TFG, ARPC2, ERP44, RDX, RPL35A, PSMD2, PSME1, SERPINH1, BTF3, GIPC1, CALB2, LGALS3BP, RPL9, PRMT1, PSMC5, NEDD8, S100A6, EZR, SND1, EEF1D, DSC1, TPT1, ATP5F1B, PPP2R1A, EFTUD2, TPM4, AIFM1, BID, HMGB1, ARHGDIB, SQOR, RPL10A, UGDH, RPS24, KHDRBS1, EIF3L, TRAP1, ATP5F1C, LARP1, CMPK1, HSD17B4, COX5A, SNRNP70, NUCKS1, COPG1, NCKAP1, ALYREF, ALDH1A3, PRAME, HNRNPR, RRBP1, PTMS, LCP1, KRT8, H1-0, RARS1, TSN, DDX1, RPS25, SRSF1, HNRNPA1, KPNA2, MVP, KRT6B, IMPDH2, EIF2S3, LAMP1, COX5B, CLTC, ARL1, PHB1, PFN2, PSMD14, DSTN, TALDO1, SF3B4, MSN, PSMC3, SOD1, EIF4B, CSTB, TNPO1, BZW2, HNRNPA2B1, RPL27A, COPB1, MYO1E, IARS1, FKBP3, CYCS, EIF3F, SH3KBP1, GANAB, TPM3, WDR1, GSTM3, LSM3, DARS1, RBBP4, XPO1, NAP1L1, MYO6, PFDN5, PFDN6, DHX15, RPL12, ARHGDIA, KRT17, BAG3, S100A16, YARS1, SNW1, PFDN2, RCC1, CDV3, EEF1G, MSH2, GAPDH, COPA, CNN2, PTGR1, TBKBP1, PPP1CA, RPL5, PQBP1, CTSD, ITGB1, BAG2, COX4I1, CSE1L, AHCY, RTCB, CNOT12, HUWE1, CTTN, TPM1, HPCAL1, ANPEP, CALR, TARS1, DUT, TOMM34, HSPD1, CAPN1, SSR4, G6PD, HSPA9, JUP, HNRNPK, ALDOA, DIRAS2, SAR1A, MYL6, PPA1, CLIC1, UCHL1, ACOT13, DDX39B, SPTAN1, PRDX6, LRRC59, MTHFD1, RPS2, TJP2, PSMB4, HARS1, ATP5PO, RPL29, MYOF, TKT, HMGB3, EIF2S2, HMGA1, RPS13, RBM39, CUTA, PKM, RANGAP1, FARSA, RPL36, PCNA, RAB10, ILF3, HNRNPA3, EDF1, ZNF609, HK1, HACD3, RPL34, ZYX, FKBP1A, NME2, EPPK1, ACTL6A, VAT1, RPL23A, AKR1C1, CTNND1, HDGF, EIF3A, ANP32A, MAT2A, SNRPD3, RBM12, KRT1, KRT5, MCM6, RPLP2, CCT5, RPL4, SRSF7, GFPT1, RACK1, PRDX3, STMN1, GDA, PFKP
